Gene lists read by software from the paper's tables and supplementary files (Rummagene). Names were converted to human gene symbols, whatever the organism studied; row order is not kept.

Genes (66): ADGRF1, AHRR, AMPD1, ASPG, ATP6V0D2, BANP, BLK, BRINP1, BTNL8, CD19, CEACAM5, CHIT1, COL17A1, COMP, CRH, CT45A1, CT45A5, CXCL13, CXCL8, CXCR5, CYP1B1, DAPL1, DPEP1, DPP6, ESR2, FCRL5, FCRLA, FDCSP, FGA, FGG, FREM3, GJB2, GREM1, GRM8, HS3ST5, IGLL1, IL13RA2, JCHAIN, JSRP1, KRT6C, MMP1, MMP10, MMP12, MSH2, MZB1, PCDH11Y, PCSK1, PLA2G2A, PLA2G7, PNOC, POU2AF1, PTX3, S100P, SDS, SFRP2, SLC27A6, SLITRK2, SLN, SOSTDC1, SPP1, TIMP4, TM4SF19, TNFRSF13B, TNFRSF17, UPK1B, ZNF681
Column: JCMM-28-e70107-s007.xlsx-Sheet1-Gene

Genes (1301): AADAT, ABCA7, ABCA8, ABCC9, ABHD13, ABHD16B, ABL1, ABLIM2, ACAP2, ACAT1, ACCS, ACOX2, ACTA1, ACTA2, ACTR8, ADAD1, ADAM18, ADAMTS2, ADAMTS4, ADAMTSL3, ADARB1, ADCY4, ADD3, ADGRB3, ADGRD1, ADGRE1, ADGRL2, ADH1B, ADH5, ADRA1A, AGPAT4, AGTR1, AGTR2, AGXT2, AK5, AKAP11, AKAP13, ALDH1A1, ALKBH8, AMIGO2, ANGPT1, ANGPTL1, ANKLE1, ANKRD29, ANKS1B, ANO1, ANO3, ANO6, ANP32B, ANTXR1, AOC2, AOC3, AOPEP, AP1S1, AP3B2, APBB2, APLN, APOL2, APOL3, APOL4, APPBP2, ARAP3, ARHGAP17, ARHGAP21, ARHGAP30, ARHGAP6, ARHGAP9, ARHGEF10, ARHGEF12, ARL4C, ARMC1, ARMCX5, ARPC4, ARSD, ARSJ, ART4, ARV1, ARVCF, ASCC3, ASMT, ASNS, ASPA, ASPN, ATAD3A, ATG5, ATL1, ATP11C, ATP6AP2, ATP6V1C2, ATP6V1E2, ATPAF2, AUH, AVIL, B2M, B3GALNT1, B4GALT6, BACE2, BAG2, BAGE4, BAGE5, BANP, BBS7, BCAN, BCL11B, BCL2L2, BDNF, BDP1, BEND6, BEST3, BEX3, BEX4, BGLAP, BHMT2, BIVM, BLTP1, BMP3, BMP6, BMPR1A, BMPR1B, BMPR2, BNIP3, BOD1L1, BRAT1, BRD4, BRWD3, BSDC1, BTBD3, C16orf46, C19orf25, C1QTNF3, C1orf115, C1orf198, C1orf50, C1orf74, CA5A, CACNA1C, CACNA1D, CADPS2, CALD1, CALM2, CALY, CAMK1, CAMLG, CAMSAP2, CAND2, CAPN15, CARD14, CARMIL1, CASKIN2, CAVIN3, CBR1, CBX5, CCDC122, CCDC126, CCDC142, CCDC66, CCDC82, CCDC86, CCDC88B, CCHCR1, CCL16, CCM2L, CCN1, CCNA2, CCNF, CCSER2, CD109, CD163L1, CD300LG, CD34, CD3G, CD5, CD59, CD6, CDC14B, CDC20, CDC37L1, CDC42EP3, CDC50B, CDCA5, CDH13, CDH19, CDH24, CDH4, CDK5RAP2, CDK9, CDO1, CELA2A, CELA2B, CELF6, CEMIP, CEP162, CEP295, CFAP20, CFAP418, CFL2, CGNL1, CHD9, CHIA, CHKB, CHN1, CHRND, CHST3, CHTF18, CHTOP, CITED1, CKAP2L, CKS2, CLCN7, CLDN11, CLDN16, CLDN4, CLEC12A, CLEC3B, CLIC4, CLIC6, CLTCL1, CLTRN, CLUL1, CMYA5, CNDP1, CNIH2, CNN3, CNNM3, CNOT12, CNTN1, CNTN4, COBLL1, COCH, COL12A1, COL21A1, COL4A1, COL4A2, COL4A5, COL9A2, COLGALT2, COPS4, COPS9, COPZ2, CORIN, CORO2B, COX4I2, COX7A1, COX8C, COXFA4L2, CPQ, CPT1A, CPT1B, CR1, CSNK1G1, CSNK1G2, CSPG5, CSRP1, CTDSPL, CTSE, CTSG, CTTNBP2, CUBN, CUL3, CXCL12, CXXC5, CYB561, CYB561D1, CYP4X1, CYSLTR1, CYTH3, DAAM1, DAAM2, DAO, DAXX, DCBLD1, DCBLD2, DCLRE1B, DCP2, DCUN1D4, DDT, DDX17, DDX43, DEDD2, DEFA1, DEFA3, DEFA4, DEFB104A, DEFB118, DEFB129, DENND2A, DENND2C, DENND2D, DENND4C, DFFB, DHRS13, DHRS7, DIS3, DISP3, DKK3, DLGAP5, DLK1, DMAC1, DMD, DNAJB4, DNAJB7, DNAJC15, DNAJC18, DNAJC24, DNHD1, DNM3, DNMT3A, DOCK1, DOK6, DPT, DPY19L3, DRD5, DST, DSTN, DTX3L, DUS4L, DYNLT3, DZIP1, EBI3, ECM1, ECM2, EDIL3, EDNRA, EFEMP1, EGFLAM, EGLN3, EHBP1, EID1, EIF2AK2, EIF5A, ELF5, EMC4, EML1, EML4, EMX1, ENAH, ENG, ENO1, EOGT, EPB41L2, EPB41L4A, EPC1, EPHB1, EPM2A, ERAP1, ERAP2, ERC2, ERF, ERLEC1, ERMAP, ERN2, ESR1, ETS1, ETV6, ETV7, EVI2B, EVI5, EXTL2, EZR, F11R, F7, FAAP100, FAHD1, FAM110A, FAM114A1, FAM120A, FAM13C, FAM151A, FAM163A, FAM171A1, FAM174C, FAM204A, FAM20A, FAM241A, FAM78B, FAT3, FBLN5, FBN1, FBXL7, FBXO3, FBXO34, FBXO38, FCAMR, FCER1A, FCER1G, FCHO1, FCRLA, FERD3L, FERMT2, FERRY3, FEZ1, FGF1, FGF13, FGF2, FGFBP2, FHL1, FHL5, FILIP1L, FIP1L1, FKBP9, FKRP, FMO2, FMOD, FN1, FNDC3A, FNDC3B, FOLH1, FOXF1, FOXK1, FPR1, FRZB, FSCN2, FSTL1, FUT7, FYCO1, FZD1, FZD4, GABRA1, GABRE, GAL3ST2, GARNL3, GARRE1, GAS2, GAST, GATA2, GATA5, GATM, GCC2, GDAP1, GDF10, GDF3, GFOD1, GH2, GHR, GIGYF1, GIMAP5, GINS2, GJA10, GJB2, GJC1, GJC2, GLRB, GLRX3, GLT8D1, GLT8D2, GMIP, GNAI1, GNAS, GNB5, GNG12, GNGT2, GNL3, GOLGA2, GOLIM4, GON4L, GPATCH11, GPM6A, GPM6B, GPR17, GPR176, GPR25, GPRASP2, GPT, GRB2, GRB7, GRIK1, GRIN1, GRINA, GRK3, GSPT1, GTF2A1, GUCY1A1, GUCY1B1, GULP1, GXYLT1, H2AC1, H2AX, H2AZ2, H2BW1, H4C1, H4C11, H4C2, H4C3, H4C5, HABP4, HACD1, HACE1, HACL1, HBQ1, HCRTR2, HDGFL3, HDHD3, HEG1, HEPH, HEYL, HGF, HIP1, HIVEP3, HLA-DRB5, HMCN1, HMGA1, HMGB3, HNF4G, HNMT, HNRNPD, HOOK1, HOXB3, HOXB5, HOXB6, HOXD10, HP1BP3, HPS1, HPSE2, HSD11B2, HSPA12B, HSPA1B, HSPA2, HSPB3, HSPB9, HTR1D, HTR3C, HTR6, HTRA1, HYAL2, ICAM1, ID1, IFNA16, IFNA6, IFNAR2, IFT140, IGFBP7, IGHMBP2, IGLL1, IGSF10, IGSF9B, IKBKE, IL25, IL27RA, IL3, IL33, IL4, IL5, IL6R, ILDR1, ILK, ILRUN, IMMP2L, IMPG1, INPP1, INPP5A, INSIG1, INSM1, INTS3, IPO8, IRAG2, IRS1, IRX5, ISY1, ITGA1, ITGA10, ITGB1, ITGB1BP1, ITGBL1, ITM2B, ITPKA, JAG1, JAK1, JAM3, KANK1, KANK2, KATNAL1, KCNA7, KCNE2, KCNJ12, KCNJ5, KCTD3, KDM5C, KIAA0825, KIAA1217, KIF13A, KIF1B, KIF27, KIF2C, KIFAP3, KIFBP, KIRREL1, KITLG, KL, KLC1, KLF13, KLF9, KLHDC1, KLHDC4, KLHDC8B, KLHL23, KLHL27, KLHL41, KLHL9, KLK3, KPNA4, KRT18, KRT7, KRT8, LAD1, LAMA4, LCE3A, LCE3C, LEF1, LEFTY2, LHFPL6, LIG1, LIMA1, LIMK1, LIMS1, LIMS3, LITAF, LMBRD1, LMCD1, LMO1, LONRF2, LOXL1, LPA, LPAR6, LRCH2, LRCH4, LRFN5, LRIF1, LRP12, LRRC58, LRRN2, LSAMP, LTBP2, LUZP1, LYPD1, LYSMD4, LZTS1, MACF1, MAGEA4, MAGEA9, MAGEB2, MAGED2, MAGED4B, MAGI2, MAL, MAMDC2, MAN1A2, MAN1C1, MANEA, MAOB, MAP1B, MAP3K20, MAP4K3, MAPK4, MAPK9, MAPKBP1, MBD1, MBNL3, MCAM, MCC, MCM10, MCM2, MCM5, MCOLN3, MCRIP2, MED4, MEOX2, MFAP2, MGME1, MIA2, MICU3, MIP, MIS18A, MLST8, MMEL1, MN1, MOB4, MORF4L2, MORN1, MPC1, MPPE1, MRAP, MRGPRX1, MRGPRX2, MRPS14, MRPS25, MSTO1, MTARC2, MTCL2, MTIF3, MTMR11, MTRR, MYBPC1, MYLK, MYO10, MYO1D, MYOZ1, MYPN, NAALAD2, NAE1, NANOG, NAP1L2, NAP1L4, NAV3, NCALD, NDFIP2, NDN, NDUFB6, NECTIN4, NEO1, NEU4, NFIB, NFKBIB, NFX1, NGB, NID1, NID2, NIPAL2, NIPBL, NIPSNAP2, NKD1, NKD2, NKIRAS1, NLGN4X, NLGN4Y, NLRP5, NMS, NOP14, NOP16, NOP56, NOTCH3, NPBWR2, NPFFR2, NPTN, NR1H4, NR2E3, NR2F2, NR3C2, NR4A3, NRBP2, NRP1, NRP2, NRSN1, NT5DC1, NT5E, NTN1, NTN3, NTPCR, NTSR1, NUB1, NUCLEOLIN, NUDCD1, NUDT6, NUP210, NUSAP1, OAT, ODF1, ODF4, OGFOD1, OLFML2A, OR10G3, OR1E1, OR2C1, OR2W1, OR51B2, ORAI2, ORC6, ORMDL2, OSBPL1A, OXER1, PABPC5, PALLD, PAM, PAOX, PARG, PARP10, PARP12, PARVA, PAX3, PAX5, PBLD, PBX1, PCDH18, PCDHB10, PCDHB12, PCDHB14, PCDHB16, PCDHB2, PCDHB3, PCDHB4, PCDHGA1, PCDHGA10, PCDHGA11, PCDHGA12, PCDHGA2, PCDHGA3, PCDHGA4, PCDHGA5, PCDHGA6, PCDHGA7, PCDHGA8, PCDHGA9, PCDHGB1, PCDHGB2, PCDHGB3, PCDHGB4, PCDHGB5, PCDHGB6, PCDHGB7, PCDHGC4, PCDHGC5, PCGF3, PCMTD1, PCSK1, PCSK6, PDCD1, PDE10A, PDE1C, PDE3B, PDE4C, PDE4DIP, PDE6B, PDGFC, PDGFRA, PDGFRB, PDHA2, PDLIM5, PDLIM7, PDZRN3, PELO, PELP1, PEX1, PEX3, PFDN2, PFDN4, PGAP1, PGBD1, PGBD4, PGM5, PHGDH, PHLDA2, PHLDB1, PHLDB2, PIANP, PIERCE2, PIGK, PIK3AP1, PIK3C2A, PIK3R2, PINX1, PIP4K2A, PIP4P2, PITPNM1, PITPNM3, PJA1, PJA2, PKD2, PKHD1, PKIG, PKNOX2, PKP4, PLA2G12A, PLA2G15, PLA2G2D, PLA2G4B, PLAAT3, PLCB1, PLCE1, PLCL1, PLEC, PLEKHA6, PLEKHN1, PLIN3, PLN, PLS3, PLSCR4, PLXDC1, PLXNA4, PLXNC1, PNMA1, PODXL2, POGLUT2, POGLUT3, POLA2, POLH, POLR3B, POU6F1, PPARGC1A, PPFIA2, PPIC, PPID, PPIL1, PPM1B, PPP1R3D, PPP2R1B, PPP4R3C, PPTC7, PRELP, PREPL, PRKCH, PRKD1, PRMT2IP, PRPF18, PRPH2, PRPSAP1, PRR14L, PRRG1, PRSS21, PRSS35, PSMB5, PSMD12, PTK2, PTN, PTPN1, PTPRD, PTPRJ, PTPRM, PTS, PXDN, RAB11A, RAB11FIP2, RAB23, RAB27B, RAB3B, RAB40B, RAB7A, RABEP2, RAI2, RAMP2, RANBP3L, RAP2B, RAPGEF4, RASA4, RASGEF1B, RASIP1, RASL12, RASSF4, RB1, RBBP8NL, RBFOX2, RBM42, RBP1, RBP4, RBPMS, RCBTB2, RCC1, RCN2, RCOR2, RDX, RECK, REEP4, REG4, RELT, RERG, RESF1, REV3L, REXO2, RFTN2, RGN, RGPD5, RGS5, RHBDF1, RHEB, RHOBTB1, RHOG, RHOQ, RINT1, RIPK1, RIT2, RLIG1, RNASE2, RNF11, RNF112, RNF125, RNF150, RNF152, RNPEP, ROBO4, RP1L1, RPAP2, RPL28, RPL39, RRAGD, RSRC1, RTN1, RTN4, RUNX1, RWDD1, RWDD2A, S1PR2, SAMD4A, SAMD7, SATB2, SAV1, SBDS, SCN4B, SCNN1D, SCO2, SCP2, SDC2, SDK1, SEC14L1, SEC16B, SEC22C, SEL1L, SEMA3C, SEMA3D, SEMA3G, SEMA6D, SENP3, SENP6, SERINC1, SET, SETD9, SFI1, SFN, SGCB, SGCD, SGCE, SGCG, SGIP1, SGMS1, SGPP2, SGSM3, SH2B2, SH2D3A, SH3BGRL, SH3BP1, SH3D19, SH3RF2, SHKBP1, SHLD1, SIGLEC10, SIPA1L1, SLC14A2, SLC16A4, SLC16A6, SLC22A9, SLC24A1, SLC25A21, SLC25A22, SLC25A39, SLC2A12, SLC30A7, SLC35G5, SLC38A1, SLC38A2, SLC5A3, SLC7A6OS, SLC9A3, SLCO2A1, SLIT2, SLIT3, SLITRK2, SLITRK5, SLX4IP, SMAD6, SMARCA2, SMC1B, SMCHD1, SMG1, SMIM11, SMPD2, SNAI1, SNX1, SNX14, SNX4, SNX7, SOCS1, SOCS5, SOST, SOX13, SOX18, SPACA4, SPAG11B, SPANXB1, SPARC, SPATA13, SPI1, SPINK13, SPINK4, SPIRE1, SPMAP2, SPON1, SPON2, SPRTN, SPSB4, SPTA1, SPTAN1, SPTBN1, SPTLC1, SRSF10, ST14, ST3GAL6, ST7L, STARD13, STARD3, STARD9, STAT2, STAT3, STBD1, STIP1, STON2, STX3, STXBP5, SUCO, SUV39H2, SVIL, SYCP3, SYNGR1, SYNGR2, SYNJ2, SYNM, SYNPO2L, SYNRG, SYT11, SYT15, TAAR1, TACC1, TACR1, TADA3, TAF1, TAF9B, TAFA2, TAFA5, TAGLN, TAL1, TANC1, TAP2, TAPBP, TARS2, TBX3, TCEAL1, TCEAL9, TCIRG1, TDRD12, TDRP, TECTA, TEDC2, TENT5D, TEX12, TFAP4, TFEB, TGFB3, TGFBR1, THAP8, THG1L, TICRR, TIMM10, TK1, TM9SF2, TMA7, TMEM106A, TMEM117, TMEM138, TMEM14A, TMEM167B, TMEM170A, TMEM25, TMEM255B, TMEM266, TMEM35A, TMEM45A, TMEM47, TMEM59, TMEM63B, TMEM63C, TMEM98, TMOD3, TMTC3, TNFAIP1, TNFRSF10C, TNFSF14, TNPO3, TNRC6A, TOMM40, TOMM7, TPCN2, TPM1, TPM4, TPPP2, TRABD, TRAF4, TRAIP, TRAPPC14, TRAPPC4, TRIM34, TRIM45, TRIM5, TRIM63, TRO, TRPC1, TSGA13, TSHZ3, TSPAN2, TSPAN7, TSPYL4, TSPYL5, TTBK2, TTC28, TTK, TTPA, TUBGCP2, TWNK, TWSG1, TXLNG, TXNDC5, TXNIP, TYW3, U2AF2, UAP1L1, UBA52, UBE2G2, UBE2O, UBE2Q2, UBE2R2, UBFD1, UBL3, UBQLNL, UCN, UCN3, UCP2, UCP3, UGGT2, UGT2B10, ULK4, UNC5D, UPB1, UPF1, URB1, USP42, USP6, UTF1, UTP15, UTRN, UTS2, VAMP4, VANGL1, VCL, VEGFC, VGLL2, VGLL3, VKORC1, VPS33A, VPS9D1, VTI1A, WASF1, WASF3, WDFY4, WDR17, WDR48, WDR5, WDR64, WDR82, WFDC1, WFDC3, WFS1, WIPI2, WNT2B, WNT9A, WRAP53, XXYLT1, ZBTB12, ZBTB43, ZBTB7A, ZCCHC14, ZDHHC12, ZDHHC14, ZDHHC17, ZEB1, ZEB2, ZFC3H1, ZFHX3, ZFP2, ZFPM1, ZFPM2, ZFTRAF1, ZFYVE21, ZMAT3, ZMAT4, ZMIZ1, ZNF114, ZNF135, ZNF160, ZNF22, ZNF25, ZNF264, ZNF296, ZNF334, ZNF365, ZNF395, ZNF397, ZNF407, ZNF423, ZNF521, ZNF540, ZNF566, ZNF589, ZNF646, ZNF681, ZNF75D, ZRANB3
Column: JCMM-28-e70107-s006.xlsx-Sheet1-Gene

Genes (1868): A2M, AAK1, ABAT, ABCA1, ABCA13, ABCA5, ABCB1, ABCB4, ABCB7, ABCC3, ABCC5, ABCD2, ABCE1, ABCG1, ABHD14A, ABHD17A, ABHD2, ABHD3, ABHD5, ABLIM1, ABLIM3, ABRAXAS1, ABT1, ABTB1, ACAA1, ACAD9, ACADSB, ACADVL, ACO1, ACOX1, ACSL1, ACSL4, ADAM17, ADAM19, ADAM28, ADAM8, ADAM9, ADAP1, ADARB1, ADD3, ADGRE3, ADGRE5, ADGRG3, ADM, ADNP, AEBP2, AFG2A, AGAP1, AGFG1, AGL, AGO4, AGPAT5, AGTRAP, AK9, AKAP11, AKAP9, AKR1B1, AKT3, AKTIP, ALAS1, ALG13, ALG9, ALKBH8, ALMS1, ALOX5, ALPK1, ANAPC1, ANAPC16, ANK3, ANKRD13A, ANKRD13C, ANKRD22, ANKRD36, ANKRD39, ANO10, ANO9, ANPEP, ANXA2R, ANXA3, ANXA4, AP3S2, AP5B1, APAF1, APBA2, APEX1, APH1A, API5, APMAP, APOBEC3D, APOBEC3F, APOL3, APOO, APPL1, APRT, ARFGEF2, ARG1, ARHGAP17, ARHGAP27, ARHGEF11, ARHGEF3, ARHGEF9, ARL1, ARL11, ARL2BP, ARL5B, ARL8A, ARMC1, ARRB2, ARRDC4, ARSG, ARSK, ARV1, ASAP1, ASCC3, ASPRV1, ASTE1, ATAD1, ATAD2B, ATF1, ATF7IP2, ATG14, ATG2B, ATG7, ATIC, ATM, ATP11A, ATP11C, ATP5F1D, ATP5MC1, ATP5MC2, ATP5PD, ATP6AP1, ATP6V1B2, ATP8B4, ATR, ATXN1, ATXN10, ATXN7L1, AZU1, B3GALT2, B3GNT5, B4GALT5, BACH2, BANK1, BANP, BBS2, BBS9, BCKDHB, BCL11A, BCL11B, BCL6, BCL9L, BCLAF1, BDP1, BICD1, BICD2, BIN1, BIRC3, BLK, BLMH, BLNK, BMI1, BMPR1A, BMX, BNIP3, BPI, BRD10, BRD7, BRI3, BRWD3, BST1, BTF3, BTK, BTLA, BUB3, BZW2, C11orf24, C19orf53, C1QBP, C1RL, C3AR1, C5AR1, C5orf63, CA4, CACNA1E, CACNB1, CALY, CAMK2D, CAMK4, CAMKK2, CAMP, CAND1, CAPG, CAPNS2, CARD11, CARD6, CARF, CARMIL1, CASD1, CASK, CASP5, CBARP, CBL, CBLB, CBLL1, CBX5, CCDC141, CCDC146, CCDC50, CCDC6, CCDC71, CCL28, CCR2, CCR6, CCR7, CCSER2, CCT4, CD163, CD180, CD19, CD2, CD200, CD200R1, CD22, CD247, CD27, CD28, CD2AP, CD300A, CD300C, CD300E, CD300LF, CD3D, CD3E, CD3G, CD40LG, CD5, CD58, CD6, CD63, CD7, CD72, CD74, CD79A, CD79B, CD81, CD82, CD8B, CD93, CD96, CDC14A, CDC23, CDC25B, CDC37L1, CDC42EP5, CDIN1, CDK17, CDK4, CDK5RAP2, CDKAL1, CDKN2D, CDR2, CEACAM1, CEACAM3, CEACAM4, CEACAM6, CEACAM8, CEBPB, CEBPD, CEMIP2, CENATAC, CENPC, CEP120, CEP19, CEP85L, CEP95, CFAP97, CFLAR, CFP, CHCHD10, CHD6, CHD9, CHM, CHMP7, CHPT1, CHST13, CHST15, CKAP4, CLASP2, CLEC2D, CLEC4A, CLEC4D, CLEC4E, CLEC5A, CLEC7A, CLIC1, CLOCK, CLU, CMTM5, CMTM6, CNEP1R1, CNIH4, CNOT2, CNOT7, CNR2, CNST, CNTRL, COBLL1, COG2, COG5, COMMD1, CORO1C, COX14, COX6C, CPA3, CPD, CPEB4, CPNE2, CPQ, CPSF6, CR1, CR1L, CR2, CRISPLD2, CROT, CRYZL1, CSAD, CSNK2A2, CSTF3, CTBP2, CTDSPL2, CTLA4, CTNNA1, CTSA, CTSD, CTSG, CTSS, CTSW, CUBN, CUL1, CUL5, CUTA, CWC15, CWC27, CWF19L2, CXCR3, CXCR5, CXXC5, CXorf65, CYBB, CYBRD1, CYP1B1, CYP20A1, CYP27A1, CYP2R1, CYP4F3, CYP4V2, CYS1, DAPK2, DARS1, DBT, DCAF16, DCAF17, DCAKD, DCK, DCP1A, DCP1B, DCP2, DCTPP1, DCXR, DDHD1, DDHD2, DDX1, DDX10, DDX18, DDX20, DDX24, DDX46, DDX52, DDX56, DDX60L, DEFA4, DENND11, DENND2D, DENND3, DENND4A, DENND4C, DENND5A, DET1, DEXI, DGAT1, DGAT2, DGKA, DGKE, DGUOK, DHX35, DHX36, DIMT1, DIPK1A, DIS3L, DLG1, DMTF1, DMXL2, DNAJC1, DNAJC10, DNAJC21, DNAJC5, DND1, DNHD1, DNM1L, DNTTIP2, DOCK10, DOCK4, DOCK9, DOK3, DOP1A, DPH6, DPP4, DPYD, DRAM1, DRAM2, DRG1, DSC2, DSE, DTD2, DUSP1, DUSP16, DUSP7, DYNLT1, DYRK2, DYSF, DZIP3, E2F5, EAPP, EBAG9, EBF1, ECD, ECE1, EDF1, EDRF1, EED, EEF1D, EEIG1, EGLN1, EIF1AX, EIF2AK3, EIF2D, EIF3D, EIF3F, EIF3G, EIF3H, EIF3J, EIF3K, EIF3M, EIF4E3, EIF5B, ELAC2, ELANE, ELAPOR2, ELOVL7, ELP2, ELP3, ELP4, EMC1, EMC4, EMILIN2, EML4, ENOSF1, ENTPD1, EPC1, EPC2, EPHX2, EPRS1, ERC1, ERCC5, ERCC6L2, ERLIN1, ERP27, ERV3-1, ESYT2, ETS1, ETS2, EVL, EXOC2, EXOC6B, EXOSC1, EXOSC10, EXOSC2, EXOSC3, EXOSC8, EXOSC9, EXTL3, F13A1, F2RL1, F5, FAABTP, FAM117B, FAM135A, FAM151B, FAM169A, FAM177B, FAM3C, FAM43B, FAM76A, FANCD2, FANCF, FARS2, FARSB, FASTKD2, FBL, FBXO21, FBXO3, FCAR, FCER2, FCHO2, FCMR, FCN1, FCRL1, FCRL2, FCRL3, FCRL5, FCRLA, FERMT3, FERRY3, FES, FFAR2, FGD4, FGR, FKBP1A, FLOT2, FLT3LG, FLVCR2, FNBP4, FNDC3B, FOS, FOSL2, FOXC1, FOXP1, FPR1, FPR2, FRAT1, FRAT2, FRY, FRYL, FTO, FXN, FYN, FYTTD1, G3BP1, GAB2, GABPB2, GALNT14, GALR3, GART, GAS7, GASK1B, GATA2, GATA3, GATA5, GATC, GBA1, GBX2, GCA, GCNT1, GCSAM, GCSAML, GEMIN5, GEN1, GFM1, GFM2, GGA2, GIMAP1, GIMAP5, GIMAP7, GLIPR2, GLMN, GLO1, GLS, GLT1D1, GLYATL2, GMPR2, GMPS, GNAQ, GNG7, GNL2, GNL3, GNPDA2, GNS, GOLGA4, GORASP2, GOSR1, GOSR2, GOT1, GPA33, GPALPP1, GPAT3, GPAT4, GPM6A, GPR141, GPR15, GPR160, GPR174, GPR18, GPR183, GPR27, GPR3, GPR84, GPRIN3, GPSM2, GPX7, GRAP, GRAP2, GRAPL, GRB10, GRB2, GRHPR, GRN, GRPEL2, GSC2, GSN, GTF2F2, GTF2H1, GTF2H3, GTF2I, GTF3A, GTPBP8, GUCY1B1, GYG1, GZMK, GZMM, H1-2, H1-4, H2BC21, H4C8, HACE1, HACL1, HAL, HAPLN4, HARS1, HCFC2, HCK, HDC, HDHD2, HEATR1, HEATR5B, HEATR6, HECTD1, HEG1, HELQ, HIBADH, HIBCH, HINT2, HIVEP2, HK2, HK3, HLA-DOA, HLA-DOB, HLA-DPA1, HLA-DPB1, HLTF, HLX, HMBOX1, HMG20A, HMGA1, HMGB2, HMGCR, HMGN1, HNRNPDL, HNRNPH1, HP, HRH2, HSF2, HSP90AB1, HSPA1A, HSPA4, HSPA9, HSPD1, HSPH1, HYCC2, IARS1, IBTK, ICAM1, ICAM2, ICE2, ICOS, ID3, IDE, IDH1, IDH3A, IDS, IFNGR1, IFNGR2, IFT25, IFT57, IGF2R, IKZF3, IL10RB, IL11RA, IL13RA1, IL17RA, IL1R1, IL1R2, IL2RG, IL32, IL6R, IL7R, ILF2, IMPDH1, INO80, INPP4B, INPP5A, INTS13, INTS14, INTS2, INTS6L, IPMK, IPO11, IPO5, IPO7, IPO9, IQCB1, IQSEC3, IRAK3, IRS2, IRX2, ITGA2B, ITGA6, ITGAM, ITGAX, ITGB2, ITGB3, ITGB7, ITK, ITM2C, ITPR1, ITPR3, ITPRIP, JAKMIP2, JAML, JDP2, JMY, JPT1, JUNB, KAT6B, KBTBD7, KCNA3, KCNE1, KCNE3, KCNJ15, KCNJ2, KCNK6, KCTD12, KCTD20, KDM1B, KDM4C, KDM7A, KIAA0586, KIAA0825, KIAA1191, KIAA1328, KIF13A, KIF1B, KIF22, KIR2DL4, KIR3DL3, KIZ, KLF12, KLHDC1, KLHDC8B, KLHL14, KLHL2, KLHL20, KLHL8, KLRB1, KLRG1, KMT2A, KNTC1, KPNA5, KREMEN1, KREMEN2, KRIT1, KRTAP10-4, KRTAP10-9, KRTAP4-2, KRTAP5-10, KRTAP5-8, KTN1, LANCL1, LAPTM4A, LARP4, LARS1, LAT, LAT2, LAX1, LBH, LBR, LCK, LCLAT1, LDHB, LDLR, LEF1, LENG8, LGALSL, LHFPL2, LILRA1, LILRA2, LILRA5, LILRA6, LILRB2, LIMK2, LIN7A, LIPT1, LMAN1, LMF1, LPCAT2, LPGAT1, LPIN1, LPXN, LRBA, LRIG1, LRP1, LRPAP1, LRPPRC, LRRC25, LRRC4, LRRFIP1, LRRK1, LRRK2, LSG1, LSP1, LTA4H, LTBP1, LTBR, LTF, LTV1, LUC7L3, LY6G6F, LY9, LYPLA1, MAB21L3, MACF1, MACO1, MAFG, MALT1, MAML2, MAN1A2, MAN2A2, MAP2K5, MAP3K2, MAP3K4, MAP4K1, MAP4K3, MAPK13, MAPK14, MAPK3, MAPK9, MAPKAPK5, MAPRE2, MASTL, MBIP, MBOAT1, MBOAT2, MBOAT7, MCCC1, MCCC2, MCEMP1, MCM8, MCTP1, MCTP2, MDH2, MDN1, MEAF6, MED6, MEFV, MEGF9, MERTK, METAP1, METAP2, METTL15, METTL16, METTL23, METTL2B, METTL3, METTL6, MFSD8, MGA, MGAM, MGAT4A, MGAT5, MICAL3, MIGA1, MILR1, MINDY1, MIOS, MKNK1, MLH1, MLH3, MLKL, MLLT3, MLLT6, MME, MMP8, MMP9, MOCS2, MORC2, MOSMO, MPHOSPH9, MPI, MPO, MPRIP, MPZL3, MROH6, MRPL20, MRPL37, MRPL39, MRPL4, MRPL40, MRPL45, MRPL46, MRPL9, MRPS14, MRPS2, MRPS21, MRPS25, MRPS27, MRPS30, MRPS31, MRRF, MRS2, MS4A1, MS4A2, MS4A3, MS4A4A, MSH2, MSH6, MSI2, MSRB1, MT3, MTERF4, MTMR3, MTMR6, MTMR8, MTR, MTX3, MVP, MXD1, MXD3, MYBL1, MYC, MYD88, MYLIP, MYO9A, NAA15, NAA16, NAA25, NAA35, NABP1, NACA, NADK, NAE1, NAIP, NAPEPLD, NARS2, NAT10, NAXE, NBAS, NBEAL2, NCBP1, NCBP2, NCF2, NCF4, NDST1, NDUFA12, NDUFAB1, NDUFAF4, NDUFB8, NDUFS8, NEBL, NELL2, NEMF, NEMP1, NEMP2, NEU1, NFATC1, NFATC2, NFE2L1, NFIL3, NFX1, NGDN, NGLY1, NHLRC2, NIBAN3, NIFK, NIT2, NKTR, NKX2-4, NLRC3, NLRC4, NLRP12, NLRP3, NMT2, NOA1, NOB1, NOC3L, NOG, NOL10, NOL11, NOL8, NOL9, NOLC1, NOP14, NOP2, NOP53, NOP58, NOTCH2, NPAT, NPIPA1, NPL, NPM1, NPPC, NPRL2, NQO2, NR1D2, NR2C1, NRG1, NRIP1, NSMAF, NSMCE2, NSRP1, NSUN2, NSUN6, NSUN7, NT5C2, NT5DC1, NTNG2, NUCB2, NUCKS1, NUCLEOLIN, NUMB, NUP107, NUP133, NUP155, NUP160, NUP188, NUP205, NUP37, NUP42, NUP43, NUP58, NUP88, NVL, OARD1, OCIAD1, OCIAD2, ODF2L, OFD1, OGFOD1, OR2L8, OR52N4, OR6C4, OR6N1, ORAI2, ORC2, ORC3, OS9, OSBPL10, OSBPL2, OSBPL3, OTOS, OTUD6B, OXCT1, OXER1, OXNAD1, P2RX1, P2RX5, P2RY10, PABIR3, PACRGL, PADI2, PADI4, PAK1, PAPSS2, PARN, PARP1, PARP11, PARP15, PATJ, PAX5, PAXBP1, PBX3, PCED1A, PCED1B, PCID2, PCM1, PCNX1, PCNX2, PCSK7, PDCD4, PDE4DIP, PDE6D, PDE7A, PDHB, PDK2, PDK3, PDLIM7, PDS5A, PEBP1, PEF1, PEX1, PEX3, PFKFB2, PFKFB3, PFKFB4, PGD, PGK1, PGLYRP1, PGM2, PGM3, PHACTR2, PHACTR4, PHAX, PHB1, PHB2, PHC2, PHF14, PHLDA2, PIGL, PIGU, PIK3C2A, PIK3C2B, PIK3IP1, PISD, PITPNC1, PKM, PLAC8, PLAUR, PLBD1, PLCB1, PLCG1, PLEK, PLEKHA1, PLEKHB1, PLEKHB2, PLEKHO2, PLIN3, PLOD1, PLPP5, PLPPR2, PLSCR1, PLSCR3, PLXDC1, PLXDC2, PLXNC1, PMM2, PNISR, PNN, PNOC, PNPO, PNPT1, POGLUT1, POLG2, POLR1B, POLR2H, POLR2M, POLR3D, POP4, POR, POU2AF1, PPIA, PPIH, PPIL3, PPIL4, PPM1K, PPM1M, PPP1R12B, PPP1R15A, PPP1R3B, PPP3CC, PPP3R1, PPP4C, PPWD1, PRAM1, PRCP, PREPL, PRICKLE1, PRIM1, PRKAB2, PRKACB, PRKCD, PRKCH, PRKCI, PRKCQ, PRKRA, PRLH, PRMT3, PRMT9, PROK2, PRPF3, PRPF39, PRPS1, PRPSAP2, PRR35, PRRG4, PRTN3, PSAP, PSEN1, PSIP1, PSMA5, PSTPIP2, PTCD3, PTGS2, PTMA, PTPN4, PTPRCAP, PTPRJ, PTPRM, PURA, PUS7L, PVRIG, PWP1, PXK, PYGL, PYHIN1, PZP, QDPR, QKI, QPCT, QRICH1, QRSL1, RAB24, RAB27A, RAB30, RAB31, RAB33B, RAB3D, RAB5IF, RABEP1, RABGAP1, RABL3, RACK1, RAD17, RAD50, RALB, RALGAPA1, RALGAPA2, RALGPS2, RAMP1, RANBP9, RAPGEF6, RARS2, RASA3, RASGRF2, RASGRP1, RASGRP3, RASGRP4, RBBP4, RBBP7, RBL1, RBM19, RBM25, RBM26, RBM27, RBM47, RCAN3, RCBTB2, RELT, REPS2, REV3L, RFLNB, RFWD3, RFX7, RHNO1, RHOB, RHOH, RIC3, RIF1, RILPL2, RIOK1, RIT1, RNASE3, RNF125, RNF126, RNF130, RNF144B, RNF146, RNF149, RNF24, ROPN1L, RORA, RP2, RPAIN, RPAP2, RPAP3, RPF1, RPF2, RPL10A, RPL12, RPL13, RPL14, RPL15, RPL18, RPL18A, RPL19, RPL23A, RPL28, RPL3, RPL36, RPL36AL, RPL37A, RPL38, RPL5, RPL7A, RPL7L1, RPLP2, RPP30, RPP38, RPRML, RPS11, RPS13, RPS15, RPS16, RPS19, RPS2, RPS23, RPS25, RPS27A, RPS28, RPS4X, RPS5, RPS6, RPS6KA1, RPS8, RPTOR, RPUSD3, RRAGD, RRN3, RRP1B, RSL1D1, RSRC2, RSRP1, RTF2, RTN4RL2, RTRAF, RTTN, RUFY2, RUFY3, RUVBL1, RWDD2B, S100A6, S100A9, S1PR1, SAAL1, SACS, SAMD12, SAMD3, SAMSN1, SASS6, SATB1, SBF2, SBNO2, SCAPER, SCARF1, SCFD2, SCMH1, SCML1, SCML4, SCP2, SDAD1, SDCBP, SDE2, SEL1L3, SELENOM, SEMA4A, SENP7, SERPINB10, SERPINB2, SESN1, SET, SETDB2, SF3B3, SFI1, SFMBT1, SFPQ, SFT2D1, SGF29, SGMS2, SH2D1A, SHISA5, SHISAL2A, SHPRH, SHQ1, SIDT1, SIGIRR, SIGLEC5, SIGLEC9, SINHCAF, SIPA1L3, SIRPA, SIRPB1, SIRPD, SIRPG, SIT1, SKAP1, SKIC3, SLA, SLAIN1, SLAMF1, SLAMF6, SLC11A1, SLC12A9, SLC16A3, SLC16A6, SLC16A7, SLC19A1, SLC22A15, SLC22A4, SLC25A12, SLC25A26, SLC25A37, SLC26A8, SLC2A3, SLC31A2, SLC35A3, SLC36A1, SLC37A3, SLC38A1, SLC38A11, SLC39A10, SLC40A1, SLC46A2, SLC49A4, SLC4A7, SLC66A2, SLC67A2, SLC6A6, SLC71A2, SLC7A7, SLC8A1, SLC9A7, SLC9A8, SLC9D1, SLCO3A1, SLCO4C1, SLFN12L, SLFN5, SLPI, SLTM, SMAD3, SMARCA5, SMARCAD1, SMC5, SMC6, SMCO4, SMDT1, SMG5, SMPD4, SMYD2, SNAPC1, SNAPC3, SNRNP40, SNRPA, SNRPA1, SNX11, SNX25, SNX27, SNX9, SOD1, SORT1, SP140L, SP4, SPG21, SPI1, SPIB, SPICE1, SPIN1, SPOCK2, SPRYD4, SPTBN1, SPTLC2, SQOR, SRFBP1, SRP72, SRPK1, SRPRB, SRRM1, SRSF10, SRSF11, SRSF7, SSB, SSBP1, SSBP2, ST3GAL4, ST3GAL5, ST3GAL6, ST6GAL1, STAB1, STAMBPL1, STAP1, STARD10, STAT4, STK39, STN1, STRBP, STS, STX10, STX11, STX17, STX18, STX3, STXBP2, STXBP5, STYX, SUCLA2, SUCLG2, SULF2, SUMF2, SUPT3H, SUPT7L, SUPV3L1, SUSD6, SVIL, SYK, SYNJ2BP, SYNRG, SYPL1, SYTL2, TACC3, TAF2, TAF4B, TAF9B, TAMM41, TANGO6, TAPT1, TARBP1, TARP, TAS2R19, TASOR2, TATDN1, TBC1D14, TBC1D19, TBC1D2, TBC1D31, TBCK, TBP, TBXAS1, TC2N, TCERG1, TCF12, TCF4, TCF7, TCIRG1, TCL1A, TCN1, TCN2, TCTN3, TDP1, TDRD3, TECR, TEFM, TENT4A, TENT4B, TERF1, TESPA1, TEX10, TFB2M, TFE3, TGFA, TGFBR1, TGIF1, TGS1, THADA, THAP6, THEM4, THEMIS, THOC1, THOC2, THRA, THUMPD1, THUMPD3, TIMM10B, TIMM21, TIMP2, TK2, TKT, TLE5, TLR1, TLR2, TLR4, TLR5, TLR6, TLR8, TM6SF1, TM7SF3, TMBIM1, TMBIM4, TMCC3, TMEM116, TMEM140, TMEM141, TMEM144, TMEM156, TMEM204, TMEM209, TMEM223, TMEM33, TMEM63A, TMEM69, TMEM88, TMEM91, TMSB10, TMUB2, TMX2, TMX4, TNFAIP6, TNFRSF1B, TNFSF14, TNIK, TNRC6A, TOP2B, TP53, TPCN2, TPD52L2, TPI1, TPP2, TPST1, TRA2B, TRABD2A, TRAF3IP3, TRAF5, TRAP1, TRAPPC13, TRAPPC14, TRAPPC4, TRAT1, TREML2, TRIB1, TRIB2, TRIM14, TRIM25, TRIM37, TRIM44, TRIP11, TRIT1, TRMT11, TRMT13, TRMT61B, TRNT1, TRPM6, TRPM7, TRRAP, TSC22D3, TSEN34, TSLIG3A, TSPAN14, TSPO, TSPYL2, TTC12, TTC14, TTC19, TTC21B, TTC27, TTC3, TTC39B, TTC39C, TTC7B, TTN, TTYH3, TUBD1, TUBGCP4, TUT4, TWF2, TXLNG, TXN, TYK2, U2SURP, UBA2, UBASH3A, UBE2B, UBE2D1, UBE2J1, UBE2Q2, UBE2V1, UBE3A, UBIAD1, UBR1, UCHL3, UCP2, UFC1, UFL1, UFSP2, UHRF2, ULK4, UPF3B, URI1, USE1, USP14, USP16, USP24, USP32, USP37, USP4, USP45, USP47, USPL1, UTF1, UTP11, UTP15, UTP18, UTP20, UTP23, UTP4, UTP6, UTRN, UXS1, UXT, VAC14, VASP, VCAN, VDAC2, VEZT, VPREB3, VPS13A, VPS13C, VPS50, VPS51, VSIG1, VSIR, VWA1, VWA8, WBP11, WDCP, WDFY3, WDPCP, WDR19, WDR33, WDR36, WDR43, WDR48, WDR70, WDR74, WDR75, WDR76, WDR77, WIPI1, WRN, WSB1, WSB2, WWC3, WWP1, XCL2, XPA, XPO4, XPO5, XRCC1, YAE1, YJU2B, YOD1, YPEL2, YTHDC2, ZAP70, ZBTB11, ZBTB14, ZBTB20, ZBTB24, ZBTB25, ZBTB34, ZBTB35, ZBTB40, ZC3H13, ZC3H6, ZCCHC17, ZCCHC7, ZDHHC18, ZDHHC6, ZDHHC7, ZFAT, ZFP14, ZFP62, ZFP90, ZFR, ZFTA, ZHX2, ZKSCAN8, ZMAT1, ZMYND11, ZNF101, ZNF106, ZNF121, ZNF124, ZNF136, ZNF138, ZNF14, ZNF146, ZNF154, ZNF175, ZNF195, ZNF208, ZNF234, ZNF235, ZNF25, ZNF253, ZNF26, ZNF260, ZNF266, ZNF273, ZNF28, ZNF280C, ZNF280D, ZNF302, ZNF32, ZNF33B, ZNF345, ZNF347, ZNF37A, ZNF382, ZNF383, ZNF43, ZNF431, ZNF480, ZNF484, ZNF490, ZNF506, ZNF507, ZNF510, ZNF512, ZNF516, ZNF528, ZNF532, ZNF548, ZNF550, ZNF564, ZNF566, ZNF567, ZNF570, ZNF577, ZNF585B, ZNF594, ZNF600, ZNF611, ZNF626, ZNF644, ZNF649, ZNF675, ZNF680, ZNF737, ZNF738, ZNF749, ZNF75A, ZNF766, ZNF772, ZNF780B, ZNF782, ZNF79, ZNF800, ZNF805, ZNF808, ZNF827, ZNF83, ZNF84, ZNF841, ZNF860, ZNF91, ZNHIT6, ZNRD2, ZPR1, ZSWIM6, ZXDA, ZZZ3
Column: JCMM-28-e70107-s008.xlsx-Sheet1-Gene

Paper: PMC11440088 (part 2 of 3)
